Paper: PMC5674518
Gene lists read by software from the paper's tables and supplementary files (Rummagene). Names were converted to human gene symbols, whatever the organism studied; row order is not kept.

Column: SCI2017-3893691.nxml--Gene
Caption: Several selected differentially expressed genes (**Table 1**)  The primer information for qRT-PCRFASPRKCDRLA2G4ARASLH2AFZITGAVLIFDUSP10MBD3DNMT3LGAPDH
Genes (10): DNMT3L, DUSP10, FAS, GAPDH, H2AZ1, ITGAV, LIF, MBD3, PRKCD, RHOT2
